Paper: PMC6643125
Gene lists read by software from the paper's tables and supplementary files (Rummagene). Names were converted to human gene symbols, whatever the organism studied; row order is not kept.

Column: ijmsv16p0981.nxml--Histotype
Caption: and SCLC 45. The different histotypes are associated with specific different mutational profiles (Table **1**)  Molecular landascape in lung cancer associated to diverse histotypesNSCLCROS1RETNTRK1MutationsBRAFKRASMETPTENPDGFRAPIK3CATP53Copy number gene alterationsEGFRTERTLossesSqCCsNF1FGFR1FGFR2DDR2SCLCRB1EP300CREBBPMYCNMYCL1SOX2
Genes (22): BRAF, CREBBP, DDR2, EGFR, EP300, FGFR1, FGFR2, KRAS, MET, MYCL, MYCN, NF1, NTRK1, PDGFRA, PIK3CA, PTEN, RB1, RET, ROS1, SOX2, TERT, TP53
